Paper: PMC8812245
Source: Rummagene, which extracts columns of genes from supplementary tables. Genes are given as human symbols even where the study used another organism, and not in the table's order.

Column: 40246_2022_Article_377.nxml--Cancer_type
Caption: gene sets were included for further analysis. Subsequently, 199 glycolysis-related DEGs in READ and 25**4**  Glycolysis-related gene risk model for predicting READ prognosisANKZF1STC2SUCLG2P2P4HA1GPC1PCK1\documentclass[12pt]{minimal} \usepackage{amsmath} \usepackage{wasysym} \usepackage{amsfonts} \usepackage{amssymb} \usepackage{amsbsy} \usepackage{mathrsfs} \usepackage{upgreek} \setlength{\oddsidemargin}{-69pt} \begin{document}$${\text{Risk}}\;{\text{model}}\;{\text{formula}} = \mathop \sum \nolimits_{i = 1}^{n} {\text{expression }}\;{\text{of }}Gi \times \beta i$$\end{document}Riskmodelformula=∑i=1nexpressionofGi×βi = expression of ANKZF1 × 0.543 + expression of STC2 × (0.257) + expression of SUCLG2P2 × (− 2.124) + expression of P4HA1 × (0.359) + expression of GPC1 × (0.326) + expression of PCK1 × (− 0.256)
Genes (10): ACO2, ANKZF1, GPC1, IDH3A, P4HA1, PCK1, PKP2, PPFIA4, SDHB, STC2

Column: 40246_2022_Article_377.nxml--Gene
Genes (5): ANKZF1, GPC1, P4HA1, PCK1, STC2
